Source: Rummagene, which extracts columns of genes from supplementary tables. Genes are given as human symbols even where the study used another organism, and not in the table's order.

Genes (6): TRPC5, TRPC7, TRPC4, TRPC6, TRPC3, TRPC1
Column: fcvm-04-00056.nxml--Knockout_mouse
Caption: of evidence indicate the involvement of TRPC channels in the cardiac remodeling processes. Intracellular Ca**2**  Cardiac phenotype of canonical transient receptor potential (TRPC) knockout miceTRPC1Reduced pathological cardiac hypertrophy by double knockout with TRPC4TRPC3Reduced ischemia–reperfusion (I/R) injury by triple knockout with TRPC6 and TRPC7TRPC4TRPC5TRPC6Reduced I/R injury by triple knockout with TRPC3 and TRPC7TRPC7

Paper: PMC5594069
